Paper: PMC3905739
Source: Rummagene, which extracts columns of genes from supplementary tables. Genes are given as human symbols even where the study used another organism, and not in the table's order.

Column: NIHMS533714-supplement-2.xls-allNovelNotinCleanNormalsProtAl-Gene
Genes (382): A2M, ABCA8, ABCA9, ABCB6, ACSM1, ACTR2, ADAMTSL1, ADGB, ADNP, ADPRS, ADRM1, AFG2A, AHNAK, AKAP10, ALDH5A1, ALPK3, AMPH, ANKRD17, ANO3, AP5M1, APOB, ARHGAP12, ARHGEF25, ARHGEF26, ARID1A, ARID1B, ARSI, ATG2B, ATP11B, ATP6V1E1, ATXN7, BAIAP2L2, BAZ2A, BCOR, BEST1, BEST3, BIK, BMP5, BPNT1, BRAF, C10orf90, C16orf89, CAB39L, CACNA1I, CACNB2, CAND2, CBFA2T2, CBFA2T3, CCDC141, CCDC18, CCND3, CD101, CD8A, CDH16, CDH17, CDH22, CELF5, CHD9, CHUK, CIITA, CITED2, CLIP2, CLTRN, CNDP1, CNKSR3, CNOT6L, CNTLN, COL4A2, COLEC10, CREBBP, CRPPA, CSRNP3, CTU1, CXCL5, CYP26B1, DACT2, DAP3, DBH, DDX3X, DENND2A, DGUOK, DHODH, DHX32, DIPK2A, DISP3, DLG2, DNAH17, DNAH5, DNAH6, DNAJB2, DNAJC3, DNMT3B, DOCK6, DRC3, DSCAML1, DST, DYNC1I2, EARS2, EIF2B4, ELF5, EMC1, ENO4, ENTREP3, EPS15, EPS15L1, ESRP2, EXD2, EYA4, FAM135A, FAM151A, FAM180A, FAM194C, FAM78A, FAM81B, FASN, FAT1, FBXL14, FBXO22, FBXO38, FBXO4, FBXO42, FER1L6, FRAS1, FREM3, FRY, GABRA2, GARIN6, GCN1, GFRA1, GHRHR, GLDN, GLS, GNAI3, GNPTAB, GPATCH2, GPATCH2L, GPR19, GPR37, GRAMD1B, GRAMD2A, GRID1, GRM5, GRWD1, GSAP, GSTA4, GTPBP4, HCFC2, HCRTR2, HDAC4, HERC4, HNF1B, HORMAD2, HTR3D, HTR5A, ICE1, IGSF5, IKZF2, IL16, INHBA, INO80, INTS1, IP6K3, IQGAP3, IRF8, ITCH, ITGB4, JMJD6, KALRN, KAT6A, KCNH2, KCNH8, KCNK6, KDM3B, KDM5D, KDM6A, KDM6B, KIAA0319, KIAA1755, KIF13A, KIF21B, KIF26A, KIF9, KLHL6, KYAT1, KYNU, LAMB1, LARS1, LPCAT2, LRP6, LSM5, MAGI1, MAN2B2, MAP2K1, MARK2, MBTPS1, MCCC1, MED12L, MGAT4B, MLH1, MLH3, MMADHC, MOS, MPP1, MRAS, MRPL22, MSH6, MTMR7, MTNR1B, MUC5B, MYBL1, MYCBP2, MYH1, MYO5B, MYO9A, MYT1L, NAV2, NCKAP5, NEDD4, NELL2, NEMF, NEU3, NFATC2, NHERF4, NKD2, NOCT, NOL8, NPR1, NR1I3, NR5A1, NR6A1, NRXN1, NSUN4, NT5C3A, NUP188, NUP214, NWD1, NYX, OBSCN, OR2AG2, OVGP1, P2RX2, P2RX7, PADI6, PAK2, PAQR3, PCCB, PCDH1, PCDHGC5, PCLO, PCM1, PDCD11, PDSS2, PHF21B, PHRF1, PIEZO1, PIK3CG, PIP4K2A, PKLR, PLA2G4D, PLEKHG3, PLXNA2, POT1, PPFIA2, PPP2R2C, PPP6R1, PRKCB, PRP4K, PTPRF, PUF60, PUS10, PZP, RAB40B, RACGAP1, RAI1, RAP1A, RAPGEF3, RASA3, RBM12B, RBM19, RCBTB2, RELN, RET, RGS22, RIC8A, RIMS2, RNASEH2B, RNF148, RPH3AL, RPL19, RPS6KA4, RREB1, RTRAF, RWDD2B, RXFP2, RYR2, RYR3, SAXO5, SCARB2, SCARF2, SCN10A, SCRT2, SCUBE1, SDCBP, SDK1, SEC14L3, SEC16A, SERINC2, SETD2, SGIP1, SH3RF2, SHANK2, SIGLEC1, SLC12A9, SLC25A11, SLC34A1, SLC38A12, SLC45A4, SLC4A9, SLCO2B1, SMG8, SORCS1, SORCS2, SORCS3, SORT1, SPHK2, SPOP, SSH1, STAB2, STAMBP, STX16, SUCNR1, SUCO, SUZ12, SYK, SYVN1, TCF12, THEMIS, THNSL2, TINF2, TJP2, TLL1, TMCO4, TMEM130, TMEM175, TMEM94, TNPO2, TNS1, TOP2B, TP53, TRIO, TRPA1, TRPM2, TRPV2, TSPAN15, TTC21B, TTN, TXNDC11, U2AF1, UBA1, UBC, USP25, USP48, VWA5B2, VXN, WDR72, WSCD2, XPO1, XRN1, YTHDC2, ZBTB16, ZC3H4, ZDHHC21, ZIC5, ZNF292, ZNF3, ZNF367, ZNF436, ZNF462, ZNF608, ZNF700, ZSWIM4, ZUP1
